Paper: PMC11398771
Gene lists read by software from the paper's tables and supplementary files (Rummagene). Names were converted to human gene symbols, whatever the organism studied; row order is not kept.

Column: medi-103-e38972-s001.docx-0-Systematic_inflammatory_regulators
Genes (22): CCL2, CCL27, CCL5, CCL7, CSF1, CSF3, CXCL9, HGF, IL10, IL13, IL17A, IL18, IL2, IL4, IL5, IL6, IL7, IL9, KITLG, MIF, TNFSF10, VEGFA
